Paper: PMC6070673
Gene lists read by software from the paper's tables and supplementary files (Rummagene). Names were converted to human gene symbols, whatever the organism studied; row order is not kept.

Column: main.nxml--Symbol
Caption: maximum fold change, followed by INHBA (−11.341-fold), DSC3 (−11.209-fold), IL1B (−11.209-fold), and IGFN1 (−10.890-fold) (**Table 2**)  Top Differentially Expressed Genes with Log2 Fold Change and p ValuesUpregulatedMYO7ALCNL1AMER2DUSP26CABP1KIF26ABARHL1GFAPTNFRSF18PTGDSDownregulatedGREM1INHBADSC3IL1BIGFN1ALPK2GDF15STC2FGF5KRT18
Genes (20): ALPK2 AMER2 BARHL1 CABP1 DSC3 DUSP26 FGF5 GDF15 GFAP GREM1 IGFN1 IL1B INHBA KIF26A KRT18 LCNL1 MYO7A PTGDS STC2 TNFRSF18
